Paper: PMC7792704
Source: Rummagene, which extracts columns of genes from supplementary tables. Genes are given as human symbols even where the study used another organism, and not in the table's order.

Column: ajpheart.00579.2020.nxml--Markers
Genes (5): CD14, CDH5, CEACAM8, GYPA, ITGA2B
